Source: Rummagene, which extracts columns of genes from supplementary tables. Genes are given as human symbols even where the study used another organism, and not in the table's order.

Genes (5): BAG6, C6orf47, GPANK1, KL, PRB3
Column: frai-08-1576750.nxml-Table_3-Corpus

Paper: PMC12222206
